Paper: PMC7608835 (part 1 of 2)
Gene lists read by software from the paper's tables and supplementary files (Rummagene). Names were converted to human gene symbols, whatever the organism studied; row order is not kept.

Column: aba3058_Table_S3.xlsx-162_H2Aub-RING1B_yesFLI1-Genes_containing_RING1B_EWSR1-FLI1_H2Aub_peaks
Caption: aba3058_Table_S3.xlsx
Genes (140): ABCA9, ADAMTS16, ADCY8, ADGRD1, ADGRL2, ADTRP, AK8, ANKS1B, ARFGEF3, ARHGAP44, ATOH8, ATP1A4, ATP9B, ATRNL1, AUTS2, BACH2, BIN1, CACNB4, CAMKMT, CCDC80, CCDC88C, CCNY, CDCA7L, CDH11, CDH4, CFAP77, CLDN14, COL25A1, COL9A1, CPNE4, CSMD1, CUL1, DAB1, DAB2IP, DACH1, DENND1A, DGKG, DGLUCY, DSP, DUSP6, EBF2, EFR3B, ERBB4, EXD2, FER1L6, FGF12, FGF14, GABRA2, GAD2, GALNT14, GALNT2, GFRA1, GJA3, GMDS, GNA14, GREB1L, GRIK2, GSE1, H6PD, HECW1, HES1, HMCN2, HPSE2, IGF2BP3, IGSF21, INPP5A, IRS1, JARID2, JAZF1, KCNA2, KCNMA1, KDM4B, KIAA1217, LHX4, MACF1, MALRD1, MAN1A1, MECOM, MEOX2, MFHAS1, MSI2, MTUS2, MYO1B, MYO3B, NCKAP5, NCOR2, NEBL, NFATC2, NKAIN2, NKD2, NRG1, NTNG2, PARD3, PCDH7, PDE1C, PDE4D, PDE7B, PIP4K2A, PPM1H, PPP1R42, PRKG1, PTPRG, PTPRN2, ROR2, RORA, RPS6KA2, SEPTIN10, SGCZ, SGPP2, SHISA6, SHTN1, SIDT1, SLC13A4, SLC25A21, SLC35F4, SLC41A3, SMAD6, SNX29, SOWAHC, SOX6, SPRED2, STMN2, SULF2, TCF7L2, TEAD1, TFAP2B, TGFBI, THSD4, TMEM108, TMEM171, TOX3, TRANK1, TRIM71, UBE2QL1, UNC80, VAV2, WT1, XXYLT1, ZBTB16, ZNF831

Column: aba3058_Table_S3.xlsx-386_H2Aub-RING1B_notFLI1-Genes_containing_RING1B_H2Aub_peaks
Caption: aba3058_Table_S3.xlsx
Genes (304): ACADL, ACKR3, ACOXL, ADAMTS19, ADARB2, ADCYAP1, ADD2, ALDH1A2, ANKRD18A, ARHGDIA, ATF3, BARHL1, BCL11A, BCL2L11, BDNF, BEND4, BLK, BMAL1, BNC1, BSX, BTRC, C1orf53, C3orf70, C3orf80, CABIN1, CASR, CBX4, CCDC110, CCND2, CD8A, CDH13, CDH20, CDO1, CELF2, CLPB, CLSTN2, CMTM7, CNPY1, COL2A1, CRACDL, CREB5, CTXND1, CXCR4, DBX1, DGKI, DLL1, DLX4, DMRT1, DMRT2, DMRTA2, DNAH11, DNAJC6, DOCK3, DRGX, DTNA, EDIL3, ELOVL7, EML5, EMX1, EMX2, EN2, ENTREP2, EOMES, EPAS1, EPB41L4A, ESR1, ESRP1, EVX2, EXD3, EYA2, FAM120B, FHOD3, FOXA1, FOXB1, FOXB2, FOXC1, FOXD1, FOXE1, FOXF1, FOXI3, FOXL2, FOXL2NB, FOXN4, FOXP2, FREM3, GABRA4, GAD1, GATA3, GATA4, GATA6, GBX2, GFI1, GHSR, GLB1L3, GLDC, GNAL, GNAO1, GPM6B, GPR101, GREM1, GSC, HAND1, HEY2, HMX3, HNF1B, HOXA1, HOXA11, HOXA13, HOXA2, HOXA3, HOXA4, HOXA7, IGF1R, IGFBP3, IGFBP7, IL20RA, ILDR2, INA, INSM1, INSM2, IRF4, IRF8, ISL2, ISM1, KANK1, KCNA3, KCTD1, KIAA1549, KLF14, KLF4, KLHL35, LBX1, LEF1, LHX1, LHX2, LHX6, LHX8, LHX9, LMX1B, LONRF2, LRATD2, LYSMD2, MAEL, MAF, MAP3K21, MCOLN2, METRNL, MEX3D, MNX1, MOXD1, MPPED2, MROH5, NAV2, NCR2, NEUROG2, NHLH2, NKX2-1, NKX2-4, NKX2-6, NKX2-8, NPBWR1, NPNT, NR2E1, NR2F1, NR5A1, NR5A2, NRARP, NUAK1, NXN, OLIG1, OLIG2, OLIG3, ONECUT2, OSR1, OTP, PAX1, PAX2, PAX6, PBX3, PDE11A, PDLIM3, PDX1, PDZRN4, PERP, PGR, PHACTR1, PHF24, PHOX2B, PIK3CD, PIM3, POU3F1, POU3F3, PPARG, PPARGC1A, PPIC, PPP1R13B, PPP1R14C, PPP4R4, PRDM13, PRDM6, PREX2, PRICKLE1, PROX1, PRR15, PRRX1, PRTG, PRUNE2, PTF1A, PTGR3, PTH2R, PTPN3, PTPRS, PTPRZ1, PYGO1, RASSF10, RELN, RFX4, RFX6, RGS20, RGS6, RHOB, RIMS2, RNF220, RUNX1, RUNX1T1, SALL3, SAMD11, SFRP1, SHE, SHH, SIM1, SIX6, SKOR1, SKOR2, SLC1A2, SLC26A5, SLC35D3, SNAP91, SNCAIP, SNX10, SOCS2, SOD3, SOWAHA, SOX17, SOX21, SOX3, SOX7, SP5, SP8, SP9, SPAG6, SSBP4, ST6GALNAC5, ST8SIA6, STOX2, SUSD5, SYBU, SYPL2, TAC1, TAL1, TBC1D30, TBX18, TBX2, TBX20, TCF21, TCF24, TCHH, TDRD10, TENM4, TFAP2C, TFAP2D, TGFA, THBS4, TLE3, TLX2, TMEM163, TMEM178A, TMEM178B, TMEM255A, TMOD1, TMOD2, TNFAIP3, TTC6, UCP1, UNCX, URAD, VAV3, VCAN, VGLL2, VIPR2, VSX2, VWA2, VWA3B, WNT16, WNT2, ZDBF2, ZEB1, ZFTA, ZIC1, ZIC4, ZNF385B, ZNF503, ZNF521, ZSWIM5

Column: aba3058_Table_S3.xlsx-324_RING1B-FLI1_notH2Aub-Genes_containing_RING1B_EWSR1-FLI1_peaks
Caption: aba3058_Table_S3.xlsx
Genes (258): ADAMTS12, AFF1, AGBL4, AMOTL2, ANLN, APCDD1, ARHGAP15, ARHGAP42, ARHGEF7, ARID5B, ASIC2, ASTN1, ATP9A, ATXN7L1, B4GALT6, BAZ2B, BMPER, C13orf42, CACNG3, CADPS2, CAMK1D, CAPG, CAV1, CCNJL, CD1D, CDC42BPA, CDH12, CDK14, CDK6, CDKAL1, CDKL5, CEP57, CER1, CFAP58, CHN2, CLIP1, CLMP, CNTN5, COPS6, CPA2, CRYBG3, CSGALNACT1, CSMD3, CSRNP3, CTSC, CYRIA, CYYR1, DCC, DCDC1, DIAPH3, DIP2B, DLG2, DLGAP1, DNAI3, DOCK2, DROSHA, DYNC1I1, EFEMP1, ENC1, ERLIN2, ETV1, EXOC6B, F13A1, F2R, FAM184A, FASTKD2, FAT1, FBLN7, FCGRT, FEZF1, FILIP1, FNBP1, FNDC3B, FOCAD, FOXP1, FTO, GAB2, GADL1, GALNT10, GALNTL6, GAP43, GARIN4, GPC6, GPR155, GRIP1, GSTM4, GTF2H4, GUCY1A2, HSPA4L, HTT, IL1RAP, IL33, IL4R, INPP5F, IQGAP2, ITGB2, JAKMIP2, KALRN, KATNAL1, KCND2, KCNQ5, KDM4C, KIF5C, LAMB3, LAMC1, LAMC2, LCP1, LEPROTL1, LGR5, LHFPL6, LINGO1, LINGO2, LIPI, LNPEP, LRCH3, LRFN2, LRFN5, LRP2BP, LRP6, LRRC8C, LRRC8D, LSAMP, MAGI1, MAGI2, MAGI3, MAML2, MARCHF7, MATCAP2, MCTP1, MDH1B, ME1, MEGF10, METTL24, MGAT4C, MICU2, MLIP, MMP16, MRPL3, MYO10, MYOM2, NAA38, NALF1, NBEA, NBPF20, NBPF9, NCKAP1, NDUFV2, NELL2, NEUROD6, NLGN1, NRDC, NRIP1, NTM, NTNG1, NWD1, OLFM3, OR51E2, OTOGL, PARPBP, PATJ, PCCA, PCLO, PDE6A, PDE8A, PDGFC, PHLPP1, PHTF2, PIK3C2G, PKHD1, PLCXD3, POU6F2, PPFIA2, PPP3CA, PRDM5, PRKN, PTPN14, QTMAN, RAPGEF5, RASA3, RASGRF2, RBM11, RERE, RGL1, ROBO1, RP1, RPH3A, RPS7, RTKN2, SAG, SBF2, SBSPON, SCEL, SCFD2, SEMA3A, SEMA3C, SEMA3E, SEMA6D, SERPINB13, SGIP1, SH3PXD2A, SH3RF2, SHQ1, SLC10A7, SLC24A3, SLC25A4, SLC35F1, SLC35F3, SLC38A2, SLX4IP, SORD, SOX5, SPATA6L, SPHKAP, SSBP2, SSH2, STAMBPL1, STARD13, STN1, STXBP4, SULF1, SYNDIG1, SYNE1, SYNPR, TBC1D15, TBL1XR1, TCF12, TCF4, TCP11L1, TDRD1, TENM3, TLE4, TM4SF20, TMEM229A, TMTC2, TPRG1, TRDN, TRHDE, TRPS1, TTC21B, TTC29, UBC, UPP2, USH2A, VAX1, VMP1, VPS13A, WDR70, XKR4, XRCC1, ZDHHC20, ZDHHC3, ZFHX3, ZNF365, ZNF423, ZNF438, ZNF704, ZNF804A, ZZZ3

Column: aba3058_Table_S5.xlsx-RING1B_EWS-FLI1_ACTIVATED-RING1B_EWSR1-FLI1_activated_genes
Caption: aba3058_Table_S5.xlsx
Genes (212): ACKR3, ACVR2B, ADD2, AKAP7, ALG10, ANKRD7, ANP32E, ARL15, ATRNL1, BARX1, BCKDHB, BUB3, C19orf25, C1QL4, CABYR, CAMKV, CCDC138, CCNE1, CCNE2, CDIP1, CENPQ, CENPV, CEP15, CHCHD7, CHEK1, CHML, CHST10, CMBL, CRABP1, CRMP1, CYCS, CYRIB, DBF4, DDX59, DENND2C, DEPDC1B, DNAJC22, DPYSL4, DSCC1, EEIG2, ELOVL5, ENTPD3, ENY2, EPOP, ESRRB, ETAA1, ETFRF1, FAIM, FAM110A, FGD4, FNBP1L, FOXRED2, FRRS1, FRZB, FSD1, GGCT, GLUL, GNA14, GPR174, GRB14, GTF3C6, GUSB, H1-0, HAND2, HAP1, HBA2, HEATR1, HLA-DMB, HLA-DPB1, HMGN5, HMMR, HNRNPA2B1, HOXD13, HSPA4L, HYCC1, IMPA1, INPP5D, INTS6L, IRAK1BP1, IRS2, KBTBD2, KCNE3, KCNRG, KIAA1586, KIT, KLHL11, LPAR4, LRRC34, LSM3, LSM5, LYAR, LYPLA1, MAP2K6, MAP7D2, MBOAT1, MED11, MED30, METAP1, MGAT4C, MGST1, MLLT3, MPLKIP, MPV17L, MRE11, MRPL13, MTAP, MTBP, MYO19, NABP1, NDC1, NDUFAF6, NDUFB9, NDUFS2, NEK3, NFYA, NRAS, NRG1, NRIP3, NSG1, NUDCD2, NUDT11, NUP62CL, OARD1, OSGIN2, PACSIN2, PANK3, PARP11, PDK3, PIMREG, PITX1, PLCXD1, PM20D2, PPIG, PPM1N, PRKAR2B, PRKX, PTBP2, RAD21, RALGPS2, RAMP2, RBM11, RBM34, RGS7BP, RTKN2, SASS6, SBK1, SERTAD4, SHISAL1, SINHCAF, SIX3, SKA2, SLC16A6, SLC18B1, SLC19A3, SLC25A21, SLC25A4, SLC35A3, SLC35D1, SLC35F1, SLC7A3, SLITRK6, SOX2, SP4, SPCS3, SPOPL, SPTBN2, STAU2, SV2B, TBC1D31, TBCC, TDRKH, TERF1, TESMIN, TET1, TEX15, THUMPD3, TIGD2, TMEFF2, TMEM117, TMEM126B, TMEM74, TMSB15A, TMSB15B, TMT1A, TOMM40L, TP53I3, TRA2A, TRERF1, TTF2, TUB, TYW2, UBE2T, UBXN2B, UPF3B, UTS2, VAMP7, VCF2, WDR12, WNT10B, YBX2, ZCCHC12, ZFP62, ZNF138, ZNF239, ZNF300, ZNF620, ZNF644, ZNF680, ZNF724, ZNF883, ZNF891, ZNF93

Column: aba3058_Table_S5.xlsx-RING1B_EWS-FLI1_REPRESSED-RING1B_EWSR1-FLI1_repressed_genes
Caption: aba3058_Table_S5.xlsx
Genes (154): ABCC3, ADCY9, AKT1S1, ALDH3B1, ANKRD52, ANXA2, ARHGAP1, ATOSB, BCO2, BET1L, BRD10, CAPN3, CAPN6, CAVIN1, CCDC146, CCN2, CD274, CD68, CEACAM19, CHMP4C, CHODL, CIC, CLDN15, CPOX, CRIM1, CYP4F11, DACT2, DMPK, DNAJC1, DOCK4, DRD1, EEIG1, EFHD2, EHD3, EMCN, EMILIN1, EMILIN2, EMP1, EPAS1, FERMT3, FICD, FKBP11, FOSL1, FOSL2, FRG2B, FUCA1, FXYD5, GADD45B, GLIS3, GNS, GOLGA3, GPD1L, GXYLT2, HBEGF, HCN2, HEG1, HMOX1, HRC, HSBP1L1, IFI16, IFITM3, IGFN1, IL20RB, IL7R, IQCN, ITGB5, KANK2, KCNIP1, KDELR3, LARGE2, LDLR, LEFTY2, LGALS1, LMO7, LTB, LTBR, MAP1LC3B, MAPK8IP1, MEST, MMP14, MPP4, MT1A, MYADM, MYBL1, NAGPA, NEDD4, NEFM, NES, NFIX, NTSR1, NUMBL, OCLN, OSBPL5, OSMR, P4HTM, PAPSS2, PARVA, PDCD1LG2, PDGFRL, PDIA3, PIEZO1, PIM1, PLA2G15, PLAAT3, PLAUR, PLSCR4, PLXDC2, PPAN-P2RY11, PRNP, PRRT2, PTEN, PTGFR, QSOX1, RAP2B, RNF11, RPIA, RTL5, RTL8C, SCUBE1, SDC2, SDF2L1, SEMA3C, SERPINE1, SERTAD3, SERTM1, SLC17A5, SLC27A1, SLC35E1, SLC35F6, SLC46A3, SLC67A1, SLC7A6, SLC9A1, SMAD7, ST3GAL5, TBC1D2, TENM3, TGFBI, TMEM214, TMEM39A, TMEM59L, TNFRSF12A, TNFSF18, TPPP3, TRAM2, TREX2, TRIM73, TTLL7, UBASH3B, UBD, UROS, WDFY2, YIPF2, ZFP36

Column: aba3058_Table_S1.xlsx-EWSR1-FLI1_targets_literature-Reference
Caption: aba3058_Table_S1.xlsx
Genes (13): AURKB, BCL2, CACNB2, CAV1, ETS1, EZH2, FCGRT, IGFBP3, LOX, MEIS2, NKX2-2, NR0B1, TGFBR2

Column: aba3058_Table_S6.xlsx-RTqPCR_oligos-oligo
Caption: aba3058_Table_S6.xlsx
Genes (20): AURKB, CACNB2, CAV1, EWSR1, EZH2, FCGRT, GAPDH, IGF1, IGFBP3, JARID2, LOX, NKX2-2, NR0B1, RNF2, S100A4, SOX2, TBP, TGFBR2, VEGFA, VRK1

Column: aba3058_Table_S6.xlsx-ChIP_oligos-oligo
Caption: aba3058_Table_S6.xlsx
Genes (23): CACNB2, CAV1, CAV2, CCND1, ENC1, EPOP, EZH2, FCGRT, FEZF1, FOCAD, HOXA1, HOXD11, IGF1, IGF1R, IGFBP3, JARID2, KCNA5, LOX, NKX2-2, NR0B1, SOX2, TGFBR2, VRK1

Column: aba3058_Table_S4.xlsx-EWS-FLI1_RING1B-Genes_containing_RING1B_EWSR1-FLI1_enhancers
Caption: aba3058_Table_S4.xlsx
Genes (864): ABCA8, ABCA9, ABHD13, ABHD4, ABHD6, ACTA2, ACYP1, ADAMTS16, ADCY8, ADGRA2, ADGRG2, ADGRL2, ADGRL4, ADI1, ADORA2A, ADPRM, ADRA2C, ADRB1, ADRB3, ADTRP, AFF1, AGFG1, AHR, AIFM2, AK3, AKAP9, AKR1C1, AKR1C2, AKR1C3, ALDH16A1, ALLC, ALX3, AMPD2, AMPD3, ANKRD12, ANKRD22, ANKRD37, ANKRD7, ANLN, AP4M1, APBB1, APCDD1, ARFGEF2, ARFIP2, ARHGAP27, ARID5B, ARL11, ARL4A, ARL5A, ARMS2, ARX, ASAP1, ASIC2, ASS1, ATF3, ATG16L1, ATG3, ATG5, ATOH8, ATP1A1, ATP1A2, ATP1A4, ATP5MC1, ATP8B1, ATXN7L1, BAIAP3, BASP1, BATF3, BAZ2B, BCAT1, BCL2, BFSP2, BIN1, BMP8A, BMPR1A, BRI3BP, C13orf42, C19orf73, C1QTNF2, C1orf226, C4orf36, C5orf15, C5orf22, C6, C6orf141, CAB39L, CACNA1H, CACNA2D1, CACNB2, CACNB4, CACNG3, CADM4, CADPS2, CALM1, CAMK1G, CAPG, CAPRIN1, CASQ1, CAST, CAV1, CAV2, CAVIN3, CBX1, CCDC110, CCDC157, CCDC175, CCDC182, CCDC186, CCDC7, CCDC71L, CCDC80, CCDC88C, CCKAR, CCNA1, CCND1, CCNJL, CCNY, CD180, CD1A, CD1D, CD302, CDC37L1, CDC42BPA, CDCA7L, CDH4, CDH8, CDK14, CDK5RAP3, CEACAM3, CEACAM5, CEACAM6, CEACAM7, CENPQ, CER1, CFAP69, CFAP96, CFAP97, CGGBP1, CHN2, CILP, CLDN1, CLDN14, CLDN16, CLEC3B, CLIP1, CLMP, CLTC, CNPY4, COA6, COL9A1, COLEC11, COPS5, COPS6, COPZ2, CPA2, CPA4, CPA5, CPB2, CPVL, CREM, CRPPA, CSNK1A1L, CSPP1, CSRNP3, CSRP1, CTH, CTSC, CUEDC1, CXorf66, CYP27C1, CYRIA, CYYR1, DAB2IP, DACH1, DAD1, DAPK1, DAW1, DBX2, DCAF5, DCAF8, DCC, DCDC1, DCTD, DCTN6, DENND1A, DENND3, DEPDC7, DGKD, DGLUCY, DHX37, DHX40, DIAPH3, DIP2B, DLG2, DLGAP1, DLST, DLX5, DLX6, DMBT1, DMRTC2, DNAH9, DNAI3, DNAJC24, DNASE1L3, DRC9, DROSHA, DUOX1, DUOX2, DUOXA1, DUOXA2, DUSP19, DUSP6, DYTN, ECHDC3, EDN3, EDNRB, EFHC2, EFR3B, EIF2B2, EIF4EBP1, ELAC2, ELF2, ELMOD3, EPC1, EPHA5, EPM2AIP1, ERAP2, ERLIN2, ETHE1, EVX2, EXD2, EXOSC7, F13A1, F2R, F2RL2, F9, FABP6, FADD, FAM124A, FAM13C, FAM180A, FASTKD2, FBLN7, FCGBP, FCGRT, FDX1, FEZF1, FGF1, FGF19, FGGY, FHL3, FILIP1, FIP1L1, FLT3LG, FNBP1, FNDC3B, FOCAD, FOXI1, FOXP1, FREM1, FRMD1, FRZB, FTMT, FZD1, G0S2, GAB2, GADL1, GAL3ST4, GALNT16, GARIN4, GATA6, GDF15, GFRA1, GFY, GIP, GLYATL3, GNA14, GNAT2, GNAT3, GNLY, GNPNAT1, GORAB, GOT1L1, GPC2, GPR107, GPR174, GPR68, GRHPR, GRIP1, GRXCR2, GSTM1, GSTM2, GSTM3, GSTM4, GSTM5, GUCY1A2, GXYLT2, H1-2, H1-3, H1-4, H1-6, H2AC6, H2AC7, H2AC8, H2BC3, H2BC5, H3C3, H3C4, H3C6, H4C3, H4C4, H4C5, H6PD, HES1, HFE, HLCS, HLF, HMCN1, HMGB1, HMGXB3, HOMER1, HOOK1, HOXD10, HOXD11, HOXD12, HOXD13, HOXD3, HOXD4, HOXD8, HOXD9, HPGDS, HPX, HRC, HSD11B1, HSPA13, HSPA4L, HTR1F, HTR3A, HTRA1, HTT, IBTK, ICA1, IER2, IGDCC3, IGF2BP1, IGFN1, IGSF8, IL1RAP, IL21R, IL33, IL4R, INPP5A, INSYN2B, IPO5, IQGAP2, IRAG1, IRF2BPL, IRGQ, IRS1, ISYNA1, ITGB2, JAKMIP2, JCAD, KATNAL1, KCNA10, KCNA2, KCNA3, KCNC4, KCNE4, KCNJ10, KCNJ9, KCNK18, KDSR, KIAA1217, KIRREL1, KLF15, KRT1, KRT3, KRT4, KRT76, KRT77, KRT78, KRT79, KRTAP2-1, KRTAP2-2, KRTAP2-3, KRTAP2-4, KRTAP4-1, KRTAP4-11, KRTAP4-12, KRTAP4-2, KRTAP4-3, KRTAP4-4, KRTAP4-5, KRTAP4-6, KRTAP4-7, KRTAP4-8, KRTAP4-9, KRTAP9-1, KRTAP9-2, KRTAP9-3, KRTAP9-8, KRTAP9-9, LAD1, LAMA4, LAMB3, LAMC1, LAMC2, LAMTOR4, LCP1, LDB3, LECT2, LEPROTL1, LGR5, LIG4, LIN7B, LINGO1, LIPI, LIPM, LLPH, LMO2, LNPEP, LNPK, LPIN1, LPP, LRCH3, LRFN2, LRP1B, LRP2BP, LRP6, LRRC25, LRRC63, LRRC72, LRRC8C, LRRC8D, LSM4, LTO1, LYL1, LYPD3, LYPD4, LYVE1, LYZL1, MAB21L3, MACF1, MACROH2A2, MAGEF1, MAGI1, MAN2A1, MAP10, MAP3K14, MARCHF1, MARCHF7, MATCAP2, MBLAC1, MBOAT4, MCF2, MCM7, MCOLN2, MCOLN3, MDH1B, ME1, MECOM, MED10, MED30, MEGF10, METTL22, METTL24, MFF, MFHAS1, MGARP, MKLN1, MLH1, MLH3, MLLT3, MMP1, MMP10, MMP12, MMP13, MMP16, MMP27, MMP3, MMP8, MMUT, MRPL3, MRPL57, MRPS23, MTERF1, MTFP1, MTSS1, MYEOV, MYL12A, MYL12B, MYO10, MYO1B, MYOM1, MYOM2, NAA15, NACC1, NAPG, NAT10, NCKAP1, NCKAP5, NDUFC1, NDUFV2, NEFL, NEFM, NELL2, NEUROD6, NFATC2, NFE2L1, NKAIN2, NKD2, NKIRAS1, NKX2-2, NMI, NMNAT2, NOS1AP, NOSIP, NPY1R, NPY5R, NR1D2, NRDC, NRG1, NRIP1, NSMCE1, NTM, NUP37, NWD1, OLFM1, OPN4, OR10G2, OR10G3, OR14I1, OR2T10, OR2T11, OR2T27, OR2T29, OR2T34, OR2T35, OR4E1, OR4E2, OR51D1, OR51E1, OR51E2, OR51F1, OR52I1, OR52I2, OR6J1, OTOGL, OTUD1, PABPC4L, PAPPA, PARD3, PARP16, PARPBP, PCSK2, PDE1C, PDE4D, PDE4DIP, PDE6A, PDE7B, PDLIM5, PDYN, PEA15, PGF, PGPEP1, PHETA1, PHF11, PHLDA3, PHLDB3, PHTF2, PIGP, PIH1D1, PINLYP, PIP4K2A, PIRT, PKHD1, PKP1, PLEKHG3, PLK4, PLPBP, PLPP6, PMCH, PNPO, POMC, POU3F1, POU4F2, PPFIA1, PPFIA2, PPFIA3, PPM1J, PPP1R36, PPP1R42, PPP3CA, PRDM2, PRELID2, PREX1, PROM1, PROSER2, PRR12, PRR15L, PRRG2, PSMC4, PTH2, PTK2, PTK2B, PTTG1IP, PUS7, QTMAN, RAB11FIP1, RALGAPA2, RASA3, RASGRF2, RBM11, RBM43, RCBTB1, RCN3, RDX, RETNLB, RETSAT, RFPL4B, RGL1, RGS1, RGS13, RGS16, RGS2, RGS8, RHAG, RHBDD1, RHOC, RIF1, RIPPLY3, RNASEH1, RNASEL, RNF141, RNF215, ROPN1B, ROR2, RP1, RPH3A, RPL13A, RPL15, RPL35A, RPP14, RPS11, RPS6KA2, RPS6KA5, RPS6KB1, RPS6KL1, RPS7, RTKN2, RTN1, SAG, SAP18, SARAF, SARDH, SBSPON, SCARB1, SCFD2, SCO1, SEC14L2, SEC14L3, SEC14L4, SEC22B, SEM1, SEMA3A, SEMA3C, SEPTIN10, SERPINB12, SERPINB13, SERPINB3, SERPINB4, SERPINB5, SERPINE2, SETDB2, SETDB2-PHF11, SF3A1, SF3A3, SGIP1, SGPP2, SH2B3, SH2D1B, SH2D6, SH3PXD2A, SH3RF2, SHCBP1L, SHQ1, SHTN1, SIM2, SIN3B, SIRPA, SKA3, SLAIN1, SLC10A7, SLC12A7, SLC13A4, SLC17A7, SLC22A16, SLC24A3, SLC25A31, SLC25A4, SLC26A2, SLC35A5, SLC35F3, SLC41A3, SLC6A17, SLCO5A1, SLK, SLX9, SMAD5, SMAD6, SMIM7, SMPD1, SNF8, SNX25, SORD, SOSTDC1, SOWAHC, SPATA31C2, SPATA32, SPATA46, SPATA6L, SPATS1, SPHKAP, SPINK1, SPOCK1, SPRED2, SPRY2, SPRY4, SPSB1, SRFBP1, SRPK2, SRRM5, SSBP4, SSH2, SSMEM1, SSR3, ST3GAL5, STAG3, STAMBPL1, STARD13, STEAP1, STEAP2, STMN4, STMP1, STN1, STRIP1, STX10, SULF1, SYNPR, SYT6, TAF6, TAFA3, TAPT1, TARS1, TAS2R16, TBC1D15, TBC1D19, TCF12, TCF24, TCF4, TCP11L1, TDRD1, TDRD3, TEAD1, TENT2, TERB2, TERF1, TEX26, TGFBI, TGM4, TGOLN2, TIGD6, TIMM10B, TIPARP, TKTL2, TLE4, TM4SF20, TMA16, TMEM114, TMEM14A, TMEM171, TMEM174, TMEM207, TMEM209, TMEM220, TMEM229A, TMEM238L, TMEM244, TMEM38A, TMEM47, TMEM60, TMEM9, TMPO, TNFAIP3, TNFAIP6, TNFSF13B, TNNI1, TNNT2, TOX3, TP63, TPH2, TPSAB1, TPSB2, TPSD1, TPSG1, TRAF3IP3, TRAM2, TRANK1, TRAPPC14, TRIB1, TRIB2, TRIM3, TRIM35, TRIM68, TRMT1, TRMT9B, TRPM4, TSLIG3A, TSPAN8, TTC21B, TTC3, TUBD1, UBC, UBE2I, UBE2QL1, UBE2Z, UBL4B, UFSP2, UMPS, UPB1, UPP2, USP6NL, UTP11, VAX1, VPS4B, VPS8, VWA2, XRCC1, XXYLT1, YPEL5, ZBTB16, ZBTB5, ZC2HC1C, ZC3H13, ZC3H8, ZCCHC8, ZDHHC20, ZDHHC21, ZDHHC3, ZKSCAN1, ZNF3, ZNF326, ZNF365, ZNF423, ZNF428, ZNF546, ZNF575, ZNF576, ZNF703, ZNF704, ZNF831, ZSCAN21, ZZZ3
